Source: Rummagene, which extracts columns of genes from supplementary tables. Genes are given as human symbols even where the study used another organism, and not in the table's order.

Genes (6): CA2 F3 GP2 MECOM PDX1 PTF1A
Column: main.nxml--Dedifferentiated_Acinar_Cells

Paper: PMC8881661
